Paper: PMC12876871
Gene lists read by software from the paper's tables and supplementary files (Rummagene). Names were converted to human gene symbols, whatever the organism studied; row order is not kept.

Column: 41419_2025_8358_MOESM3_ESM.xlsx-lista_myogene_attuale-List_of_Genes_screened
Genes (1391): AAMDC, AARS2, ABCA5, ABCC9, ABCF1, ABHD5, ABLIM2, ABRA, ACACB, ACAD9, ACADM, ACADS, ACADVL, ACHE, ACO2, ACOT6, ACSS2, ACTA1, ACTB, ACTC1, ACTN2, ACTN3, ACVR1, ACVR2B, ACYP2, ADA, ADCY2, ADCY9, ADIPOQ, ADPRHL1, ADRB2, ADSL, ADSS1, AFG3L2, AGBL1, AGL, AGPAT3, AGRN, AIFM1, AIMP2, AK1, AKAP1, AKAP6, AKAP9, AKT1, AKT2, ALDH3A2, ALDOA, ALG13, ALG14, ALG2, ALKBH5, ALPK2, ALPK3, ALS2, AMOTL1, AMPD1, AMPD2, AMPD3, ANG, ANGPTL7, ANK1, ANK2, ANKRD1, ANKRD2, ANKRD23, ANKRD9, ANKS1B, ANO5, ANXA11, AP4B1, AP4E1, AP4M1, AP4S1, AP5Z1, APOA1, APOBEC2, APOL5, APTX, AR, ARHGEF10, ARID5B, ARL2BP, ARL6IP1, ARPP21, ARRDC2, ART1, ART3, ART5, ARX, ASAH1, ASB10, ASB11, ASB12, ASB14, ASB15, ASB16, ASB18, ASB2, ASB4, ASB5, ASB8, ASCC2, ATL1, ATM, ATP1A2, ATP1B4, ATP2A1, ATP2A2, ATP2B2, ATP5F1D, ATP5ME, ATP5PB, ATP7A, ATXN1, ATXN10, ATXN2, ATXN3, ATXN7, B2M, B3GALNT2, B3GALT1, B3GNT2, B4GALNT1, BAG3, BCCIP, BCL2, BCL6, BEAN1, BEST3, BET1, BHLHE41, BICD2, BIN1, BLCAP, BMP4, BSCL2, BTBD1, BTBD18, BTBD6, BTNL2, BZW2, C10orf71, C15orf61, C19orf12, C19orf47, C1QTNF9, C9orf72, CA14, CA3, CACNA1A, CACNA1C, CACNA1S, CACNA2D1, CACNA2D3, CACNB1, CACNB2, CACNB4, CACNG1, CACNG6, CALML6, CAMK2A, CAMK2B, CAMK2G, CAMSAP1, CAMSAP2, CAND2, CAP2, CAPN2, CAPN3, CARM1, CARNS1, CASP3, CASQ1, CASQ2, CASTOR2, CAV1, CAV3, CAVIN1, CAVIN4, CBX3, CCDC28B, CCDC39, CCDC43, CCDC78, CCDC85B, CCDC88C, CD99L2, CDC37L1, CDH15, CDH4, CDK16, CDNF, CEBPB, CEBPD, CECR2, CELF1, CELF2, CEP85, CFAP46, CFAP61, CFL2, CHAC1, CHAF1B, CHAT, CHCHD10, CHCHD3, CHKB, CHMP1B, CHMP2B, CHRNA1, CHRNA10, CHRNB1, CHRND, CHRNE, CHRNG, CIMAP1D, CIMIP2B, CIPC, CIROZ, CKM, CKMT2, CLCN1, CLCN4, CLIC5, CLIP1, CLN3, CLTCL1, CMBL, CMYA5, CNBP, CNTFR, CNTN1, COBL, COL12A1, COL6A1, COL6A2, COL6A3, COLQ, COMP, COQ10A, COQ5, COQ8A, COQ9, CORO6, COX10, COX15, COX5A, COX5B, COX6A1, COX6A2, COX6C, COX7A1, COX7C, COX8A, COXFA4, CPEB4, CPT1B, CPT2, CRAT, CRPPA, CRYAB, CS, CSDE1, CSRP3, CSTF1, CSTF2, CSTF2T, CSTF3, CTAG2, CTCF, CTDNEP1, CTDP1, CTNNA3, CTNNB1, CUL3, CUTC, CYB5R1, CYC1, CYCS, CYP2U1, CYP7B1, DAG1, DAPK2, DAZ1, DAZ2, DAZ3, DAZ4, DAZAP1, DBNDD1, DBNDD2, DCAF6, DCST2, DCTN1, DCUN1D2, DCUN1D3, DDHD1, DDHD2, DDI2, DDIT4L, DDN, DENND2C, DEPTOR, DES, DEXI, DGCR6, DGLUCY, DHRS7, DHRS7C, DHTKD1, DIAPH1, DMD, DMPK, DNAJA4, DNAJB1, DNAJB2, DNAJB5, DNAJB6, DNAJC19, DNAJC5, DNASE1L1, DNM2, DNMT1, DNMT3A, DNMT3B, DNMT3L, DOK5, DOK7, DOLK, DPAGT1, DPF3, DPM1, DPM2, DPM3, DPRX, DSC2, DSG2, DSP, DTNA, DUSP13B, DUSP26, DUSP3, DUX4, DVL1, DYNC1H1, DYRK1B, DYSF, ECEL1, ECHDC3, ECI1, ECPAS, EED, EEF1A2, EEF2, EFR3B, EGF, EGFLAM, EGLN1, EGR2, EHBP1L1, EIF1, EIF1AY, EIF3J, ELOVL4, ELOVL5, ELP1, EMC10, EMC6, EMD, EN1, ENDOG, ENO3, ENTPD1, ENTREP1, EPDR1, EPM2A, ERBB3, ERFE, ERGIC2, ERLIN2, ESRRA, ESRRG, ETFA, ETFB, ETFDH, EWSR1, EXOSC3, EXOSC8, EXTL1, EYA4, EZH2, FA2H, FABP3, FAM111B, FAM184B, FAM220A, FAM47E-STBD1, FAM78A, FASTK, FAT1, FBLN5, FBN2, FBP2, FBXO32, FBXO38, FBXO40, FEM1A, FGD4, FGF13, FGF14, FGF2, FGF6, FGF8, FHL1, FHL2, FHL3, FHOD1, FIG4, FITM1, FKBP3, FKBP5, FKRP, FKTN, FLAD1, FLNA, FLNC, FNDC5, FOXO1, FOXO3, FRG1, FRG2, FRMD3, FSD2, FUS, FXN, FXR1, FXR2, FXYD1, FYCO1, FYTTD1, FZD9, GAA, GADD45A, GADL1, GALR3, GAMT, GAN, GAPDH, GAREM1, GATAD1, GATM, GBA2, GBE1, GBX1, GDAP1, GDF1, GDNF, GFPT1, GGPS1, GHR, GJA5, GJB1, GJB3, GJC2, GLE1, GLRX, GMPPB, GMPR, GNB4, GNE, GOLGA2, GOSR2, GOT1, GOT2, GPD1, GPD1L, GPR157, GPR85, GPT, GPT2, GRIP2, GRSF1, GSN, GTF2IRD1, GTF3C6, GYG1, GYS1, HACD1, HADHA, HADHB, HCFC1R1, HCN4, HDAC4, HDAC5, HEXB, HEXIM2, HHAT, HHATL, HINT1, HINT3, HIPK2, HJV, HK1, HK2, HMGB2, HNRNPA0, HNRNPA1, HNRNPA1L2, HNRNPA2B1, HNRNPA3, HNRNPAB, HNRNPD, HNRNPDL, HNRNPH1, HOMER1, HOXA7, HOXC10, HOXC11, HOXC8, HOXC9, HOXD10, HPRT1, HRAS, HRC, HS3ST5, HSPA2, HSPB1, HSPB2, HSPB3, HSPB6, HSPB7, HSPB8, HSPD1, HSPG2, HYAL4, IDH2, IDI2, IFRD1, IGDCC4, IGF1, IGF2, IGFBP3, IGFBP5, IGFN1, IGHMBP2, IKBKB, IL17D, IL1B, IL6, IL6R, ILK, INF2, INHBE, INPP5K, INTS1, INTS11, INTU, IP6K3, IPO13, IQCJ-SCHIP1, ISCU, ITGA7, ITGB1BP2, ITIH6, ITPR1, JAG1, JPH1, JPH2, JSRP1, JUP, KBTBD12, KBTBD13, KCNA1, KCNA5, KCNA7, KCNC3, KCND3, KCNE1, KCNE2, KCNE3, KCNH2, KCNJ11, KCNJ12, KCNJ18, KCNJ2, KCNJ5, KCNQ1, KCNQ5, KCNS3, KCNT1, KIAA0408, KIAA1217, KIF1A, KIF1B, KIF1C, KIF21A, KIF5A, KLC1, KLHDC3, KLHL30, KLHL31, KLHL33, KLHL34, KLHL38, KLHL40, KLHL41, KLHL9, KLLN, KPNA1, KPNA3, KPNA4, KRTAP19-3, KRTAP5-4, KY, L1CAM, LAMA2, LAMA4, LAMB1, LAMB2, LAMP1, LAMP2, LARGE1, LBX1, LDB3, LDHA, LDHB, LDHD, LEP, LGI4, LGR5, LIFR, LIMCH1, LIMS2, LIN7B, LINGO4, LITAF, LMCD1, LMNA, LMO1, LMOD2, LMOD3, LPIN1, LRIF1, LRRC14B, LRRC2, LRRC20, LRRC30, LRRC37A, LRRC38, LRRC39, LRRC3B, LRSAM1, LRTM1, LSM10, LSMEM1, LSMEM2, LTBP4, MAB21L1, MACROD1, MAFA, MAMSTR, MAP2K6, MAP3K20, MAP3K7CL, MAP4, MAP6D1, MAP7D1, MAPK1, MAPK12, MAPK14, MAPK3, MAPK8, MAPKAPK3, MAPRE3, MAPT, MARCOL, MAST2, MATR3, MB, MBNL1, MBNL2, MBNL3, MDH2, MED25, MEF2C, MEF2D, MEGF10, METTL21C, MFN2, MGME1, MIB2, MICU1, MID1IP1, MINAR2, MIOS, MKNK2, MLF1, MLIP, MMP8, MMP9, MN1, MPZ, MRE11, MRLN, MRPL13, MRPL15, MRPL28, MRPL3, MRPL33, MRPL41, MRPL44, MRPS18A, MRPS24, MSI1, MSS51, MSTN, MSTO1, MT1A, MT1X, MTLN, MTM1, MTMR14, MTMR2, MTO1, MTPAP, MUSK, MUSTN1, MYADML2, MYBPC1, MYBPC2, MYBPC3, MYBPH, MYF5, MYF6, MYH1, MYH10, MYH11, MYH13, MYH14, MYH15, MYH2, MYH3, MYH4, MYH6, MYH7, MYH7B, MYH8, MYH9, MYL1, MYL10, MYL11, MYL12A, MYL12B, MYL2, MYL3, MYL4, MYL5, MYL6, MYL6B, MYL7, MYL9, MYLIP, MYLK, MYLK2, MYLK3, MYLK4, MYMK, MYO10, MYO15A, MYO16, MYO18A, MYO18B, MYO19, MYO1A, MYO1C, MYO1E, MYO1F, MYO1G, MYO1H, MYO3A, MYO5A, MYO5B, MYO6, MYO7A, MYO7B, MYO9A, MYO9B, MYOD1, MYOF, MYOG, MYOM1, MYOM2, MYOM3, MYORG, MYOT, MYOZ1, MYOZ2, MYOZ3, MYPN, MYPOP, NAA40, NAA50, NALCN, NANOS1, NATD1, NBR1, NDRG1, NDRG2, NDUFA1, NDUFA12, NDUFA7, NDUFA9, NDUFAB1, NDUFAF1, NDUFAF5, NDUFB1, NDUFB10, NDUFB11, NDUFB3, NDUFB4, NDUFB7, NDUFB9, NDUFC1, NDUFS1, NDUFS2, NDUFS3, NDUFS6, NDUFS7, NDUFS8, NDUFV1, NDUFV3, NEB, NEBL, NECAB3, NEDD4, NEFH, NEFL, NEURL1, NEXN, NFE2L1, NFIC, NFIX, NFKB1, NGF, NIPA1, NIPSNAP2, NIPSNAP3B, NKAIN1, NLRP2B, NMRK2, NNT, NODAL, NOL3, NOP56, NOS1, NOS2, NPHP1, NPLOC4, NPNT, NPPA, NRAP, NRDC, NSD3, NT5C1A, NT5C2, NT5M, NTRK1, NUCLEOLIN, NUP155, NXPE3, OBSCN, OBSL1, OGDH, OGFOD1, OPA1, OPN4, OPTN, OR13C9, OR13J1, OR2K2, OR2S2, OR5H2, OR5K2, OR9Q1, ORAI1, OSBPL11, OSBPL1A, OSBPL6, OTUD1, P2RX5, P2RX6, P2RY2, PABPC4, PABPN1, PACS2, PACSIN3, PADI2, PAIP2B, PALMD, PAM16, PANK4, PARVB, PAX3, PAX7, PCBD2, PCBP4, PCDHB1, PCNT, PDE4D, PDE4DIP, PDE7A, PDGFA, PDHA1, PDHX, PDK2, PDK3, PDK4, PDLIM3, PDLIM5, PDLIM7, PDYN, PEBP4, PERM1, PEX7, PFKFB1, PFKFB3, PFKM, PFN1, PGAM2, PGBD4, PGK1, PGM1, PGP, PGPEP1L, PHKA1, PHKG1, PHOX2A, PHTF2, PHYH, PIEZO1, PIEZO2, PIK3CA, PIN4, PINK1, PIP4K2B, PIP4P1, PIP4P2, PIP5K1C, PITX1, PITX2, PITX3, PKIA, PKM, PKP2, PLA2G4C, PLAAT1, PLCD3, PLCD4, PLEC, PLEKHF1, PLEKHG4, PLEKHG5, PLIN4, PLIN5, PLN, PLP1, PLPP7, PMP22, PNPLA2, PNPLA6, PNPLA8, POGLUT1, POLG, POLG2, POLR2J3, POMGNT1, POMGNT2, POMK, POMT1, POMT2, POPDC1, POPDC3, PPARG, PPARGC1A, PPARGC1B, PPDPFL, PPFIA4, PPIAL4E, PPIAL4G, PPM1J, PPM1N, PPP1R14C, PPP1R1A, PPP1R27, PPP1R3A, PPP1R3C, PPP2R2B, PPP2R3A, PPP2R3B, PPP3CA, PPP3CB, PPTC7, PRADC1, PRAMEF2, PREPL, PRKAA1, PRKAA2, PRKAB2, PRKAG1, PRKAG2, PRKAG3, PRKCG, PRKCQ, PRKN, PROB1, PRPH, PRPS1, PRSS56, PRX, PSEN2, PSMC1, PSMC3, PSMD2, PSME4, PTGES2, PTGES3L, PTP4A1, PTP4A3, PTPN3, PTPN9, PTX3, PUS1, PYGM, PYROXD1, QDPR, RAB12, RAB7A, RABL6, RAD21, RAD23A, RAPGEF1, RAPSN, RASA4, RASA4B, RASGRP3, RASL10B, RBCK1, RBFOX1, RBM20, RBM24, RBM38, RCC1L, RCSD1, REEP1, RETREG1, REX1BD, RGMA, RGS9BP, RHOA, RHOBTB1, RILP, RILPL1, RNF123, RNF157, RNF216, RORC, RPL13A, RPL3L, RPP14, RPP25L, RPS6KB1, RPUSD4, RRAD, RRAGD, RRM2B, RTN2, RTP2, RXRG, RXYLT1, RYR1, RYR2, RYR3, S100A1, SACS, SAMD4A, SARS2, SBDS, SBF1, SBF2, SBK1, SCHIP1, SCN1B, SCN2B, SCN3B, SCN4A, SCN4B, SCN5A, SCX, SDHA, SEC14L5, SELENON, SELENOW, SEMA4D, SEMA6C, SEPTIN9, SETDB1, SETX, SF3A3, SFPQ, SGCA, SGCB, SGCD, SGCE, SGCG, SH2B2, SH3BGR, SH3TC2, SHISA2, SHISA4, SIGMAR1, SIL1, SIM2, SIRT2, SIX1, SIX2, SIX4, SLC12A6, SLC16A10, SLC16A3, SLC19A2, SLC1A3, SLC22A3, SLC22A5, SLC25A11, SLC25A12, SLC25A20, SLC25A30, SLC25A32, SLC25A34, SLC25A4, SLC25A42, SLC25A48, SLC29A2, SLC2A4, SLC33A1, SLC35E4, SLC35G3, SLC36A2, SLC4A1, SLC52A1, SLC52A2, SLC52A3, SLC5A2, SLC5A7, SLC7A10, SLC7A2, SLC7A6, SLC8A3, SLCO5A1, SLN, SMARCD3, SMC1A, SMC3, SMCHD1, SMCO1, SMG9, SMN1, SMPX, SMTNL1, SMTNL2, SMYD1, SNAI3, SNRNP25, SNTA1, SOD1, SOX10, SPAG7, SPART, SPAST, SPATA46, SPDYE6, SPEG, SPG11, SPG21, SPG7, SPOCK3, SPP1, SPTAN1, SPTB, SPTBN2, SPTBN4, SPTBN5, SPTLC1, SPTLC2, SQSTM1, SRF, SRL, SRPK3, SSH2, ST3GAL3, STAC3, STBD1, STH, STIM1, STIM2, STIMATE, STK25, STRIP2, STRIT1, SUCLA2, SURF1, SUV39H1, SUZ12, SVIL, SYNC, SYNE1, SYNE2, SYNE3, SYNM, SYNPO, SYNPO2, SYNPO2L, SYPL2, SYT2, TACC2, TAF15, TAL2, TANGO2, TARDBP, TBC1D17, TBC1D3K, TBC1D8, TBCE, TBP, TBPL2, TBX1, TBX15, TCAP, TCEA3, TCF15, TDP1, TEAD4, TECPR2, TFG, TGFB1, TGFB3, TGM6, THBS4, TIA1, TIAL1, TK2, TM6SF1, TMEM108, TMEM126B, TMEM143, TMEM182, TMEM201, TMEM233, TMEM38A, TMEM38B, TMEM43, TMEM52, TMEM70, TMOD1, TMOD3, TMOD4, TMPO, TMPRSS5, TNF, TNFAIP6, TNFRSF13B, TNNC1, TNNC2, TNNI1, TNNI2, TNNI3, TNNT1, TNNT2, TNNT3, TNPO3, TNXB, TOM1, TOMM7, TOPAZ1, TOR1A, TOR1AIP1, TP53INP2, TP63, TPI1, TPM1, TPM2, TPM3, TPP1, TRAK1, TRAPPC1, TRAPPC11, TRDN, TRIM2, TRIM32, TRIM43, TRIM54, TRIM55, TRIM63, TRIM7, TRIM72, TRIP10, TRIP4, TRO, TRPV3, TRPV4, TSFM, TTBK2, TTN, TTPA, TTR, TUBA4A, TUBA8, TUBB3, TWF2, TWNK, TXLNB, UACA, UBA1, UBAC1, UBE2B, UBE2D1, UBE2D4, UBE2G1, UBE2QL1, UBQLN2, UBR3, UCN, UCP3, UNC45B, UPK3A, UQCC1, UQCC6, UQCR10, UQCR11, UQCRB, UQCRC1, UQCRFS1, UQCRHL, UQCRQ, USO1, USP13, USP2, USP24, USP28, USP38, USP6, UTP11, UTRN, VAPB, VCL, VCP, VDAC1, VDAC3, VGLL2, VHLL, VMA21, VRK1, WASHC5, WBP1L, WBP4, WDR62, WNK1, WNK2, XIRP1, XIRP2, XPO4, YARS2, YBX1, YBX3, YIPF7, YWHAG, YY1, ZBTB18, ZBTB47, ZBTB8B, ZFAND5, ZFYVE26, ZFYVE27, ZNF106, ZNF593, ZNF703, ZNF750, ZNF784, ZNF853, ZNF865, ZYG11B

Column: 41419_2025_8358_MOESM3_ESM.xlsx-lista_myogene_attuale-Unnamed_1
Genes (1403): AAMDC, AARS2, ABCA5, ABCC9, ABCF1, ABHD5, ABLIM2, ABRA, ACACB, ACAD9, ACADM, ACADS, ACADVL, ACHE, ACO2, ACOT6, ACSS2, ACTA1, ACTB, ACTC1, ACTN2, ACTN3, ACVR1, ACVR2B, ACYP2, ADA, ADCY2, ADCY9, ADIPOQ, ADPRHL1, ADRB2, ADSL, ADSS1, AFG3L2, AGBL1, AGL, AGPAT3, AGRN, AIFM1, AIMP2, AK1, AKAP1, AKAP6, AKAP9, AKT1, AKT2, ALDH3A2, ALDOA, ALG13, ALG14, ALG2, ALKBH5, ALPK2, ALPK3, ALS2, AMOTL1, AMPD1, AMPD2, AMPD3, ANG, ANGPTL7, ANK1, ANK2, ANKRD1, ANKRD2, ANKRD23, ANKRD9, ANKS1B, ANO5, ANXA11, AP4B1, AP4E1, AP4M1, AP4S1, AP5Z1, APOA1, APOBEC2, APOL5, APTX, AR, ARHGEF10, ARID5B, ARL2BP, ARL6IP1, ARPP21, ARRDC2, ART1, ART3, ART5, ARX, ASAH1, ASB10, ASB11, ASB12, ASB14, ASB15, ASB16, ASB18, ASB2, ASB4, ASB5, ASB8, ASCC2, ATL1, ATM, ATP1A2, ATP1B4, ATP2A1, ATP2A2, ATP2B2, ATP5F1D, ATP5ME, ATP5PB, ATP7A, ATXN1, ATXN10, ATXN2, ATXN3, ATXN7, B2M, B3GALNT2, B3GALT1, B3GNT2, B4GALNT1, BAG3, BCCIP, BCL2, BCL6, BEAN1, BEST3, BET1, BHLHE41, BICD2, BIN1, BLCAP, BMP4, BSCL2, BTBD1, BTBD18, BTBD6, BTNL2, BZW2, C10orf71, C15orf61, C19orf12, C19orf47, C1QTNF9, C9orf72, CA14, CA3, CACNA1A, CACNA1C, CACNA1S, CACNA2D1, CACNA2D3, CACNB1, CACNB2, CACNB4, CACNG1, CACNG6, CALML6, CAMK2A, CAMK2B, CAMK2G, CAMSAP1, CAMSAP2, CAND2, CAP2, CAPN2, CAPN3, CARM1, CARNS1, CASP3, CASQ1, CASQ2, CAST, CASTOR2, CAV1, CAV3, CAVIN1, CAVIN4, CBX3, CCDC28B, CCDC39, CCDC43, CCDC78, CCDC85B, CCDC88C, CD99L2, CDC37L1, CDH15, CDH4, CDK16, CDNF, CEBPB, CEBPD, CECR2, CELF1, CELF2, CEP85, CFAP46, CFAP61, CFL2, CHAC1, CHAF1B, CHAT, CHCHD10, CHCHD3, CHKB, CHMP1B, CHMP2B, CHRNA1, CHRNA10, CHRNB1, CHRND, CHRNE, CHRNG, CIMAP1D, CIMIP2B, CIPC, CIROZ, CKM, CKMT2, CLCN1, CLCN4, CLIC5, CLIP1, CLN3, CLTCL1, CMBL, CMYA5, CNBP, CNTFR, CNTN1, COBL, COL12A1, COL6A1, COL6A2, COL6A3, COLQ, COMP, COQ10A, COQ5, COQ8A, COQ9, CORO6, COX10, COX15, COX5A, COX5B, COX6A1, COX6A2, COX6C, COX7A1, COX7C, COX8A, COXFA4, CPEB4, CPT1B, CPT2, CRAT, CRPPA, CRYAB, CS, CSDE1, CSRP3, CSTF1, CSTF2, CSTF2T, CSTF3, CTAG2, CTCF, CTDNEP1, CTDP1, CTNNA3, CTNNB1, CUL3, CUTC, CYB5R1, CYC1, CYCS, CYP2U1, CYP7B1, DAG1, DAPK2, DAZ1, DAZ2, DAZ3, DAZ4, DAZAP1, DBNDD1, DBNDD2, DCAF6, DCST2, DCTN1, DCUN1D2, DCUN1D3, DDHD1, DDHD2, DDI2, DDIT4L, DDN, DENND2C, DEPTOR, DES, DEXI, DGCR6, DGLUCY, DHRS7, DHRS7C, DHTKD1, DIAPH1, DMD, DMPK, DNAJA4, DNAJB1, DNAJB2, DNAJB5, DNAJB6, DNAJC19, DNAJC5, DNASE1L1, DNM2, DNMT1, DNMT3A, DNMT3B, DNMT3L, DOK5, DOK7, DOLK, DPAGT1, DPF3, DPM1, DPM2, DPM3, DPRX, DSC2, DSG2, DSP, DTNA, DUSP26, DUSP3, DUX4, DVL1, DYNC1H1, DYRK1B, DYSF, ECEL1, ECHDC3, ECI1, ECPAS, EED, EEF1A2, EEF2, EFR3B, EGF, EGFLAM, EGLN1, EGR2, EHBP1L1, EIF1, EIF1AY, EIF3J, ELOVL4, ELOVL5, ELP1, EMC10, EMC6, EMD, EN1, ENDOG, ENO3, ENTPD1, ENTREP1, EPDR1, EPM2A, ERBB3, ERFE, ERGIC2, ERLIN2, ESRRA, ESRRG, ETFA, ETFB, ETFDH, EWSR1, EXOSC3, EXOSC8, EXTL1, EYA4, EZH2, FA2H, FABP3, FAM111B, FAM184B, FAM220A, FAM47E-STBD1, FAM78A, FASTK, FAT1, FBLN5, FBN2, FBP2, FBXO32, FBXO38, FBXO40, FEM1A, FGD4, FGF13, FGF14, FGF2, FGF6, FGF8, FHL1, FHL2, FHL3, FHOD1, FIG4, FITM1, FKBP3, FKBP5, FKRP, FKTN, FLAD1, FLNA, FLNC, FNDC5, FOXO1, FOXO3, FRG1, FRG2, FRMD3, FSD2, FUS, FXN, FXR1, FXR2, FXYD1, FYCO1, FYTTD1, FZD9, GAA, GADD45A, GADL1, GALR3, GAMT, GAN, GAPDH, GAREM1, GATAD1, GATM, GBA2, GBE1, GBX1, GDAP1, GDF1, GDNF, GFPT1, GGPS1, GHR, GJA5, GJB1, GJB3, GJC2, GLE1, GLRX, GMPPB, GMPR, GNB4, GNE, GOLGA2, GOSR2, GOT1, GOT2, GPD1, GPD1L, GPR157, GPR85, GPT, GPT2, GRIP2, GRSF1, GSN, GTF2IRD1, GTF3C6, GYG1, GYS1, HACD1, HADHA, HADHB, HCFC1R1, HCN4, HDAC4, HDAC5, HEXB, HEXIM2, HHAT, HHATL, HINT1, HINT3, HIPK2, HJV, HK1, HK2, HMGB2, HNRNPA0, HNRNPA1, HNRNPA1L2, HNRNPA2B1, HNRNPA3, HNRNPAB, HNRNPD, HNRNPDL, HNRNPH1, HOMER1, HOXA7, HOXC10, HOXC11, HOXC8, HOXC9, HOXD10, HPRT1, HRAS, HRC, HS3ST5, HSPA2, HSPB1, HSPB2, HSPB3, HSPB6, HSPB7, HSPB8, HSPD1, HSPG2, HYAL4, IDH2, IDI2, IFRD1, IGDCC4, IGF1, IGF2, IGFBP3, IGFBP5, IGFN1, IGHMBP2, IKBKB, IL17D, IL1B, IL6, IL6R, ILK, INF2, INHBE, INPP5K, INTS1, INTS11, INTU, IP6K3, IPO13, IQCJ-SCHIP1, ISCU, ITGA7, ITGB1BP2, ITIH6, ITPR1, JAG1, JPH1, JPH2, JSRP1, JUP, KBTBD12, KBTBD13, KCNA1, KCNA5, KCNA7, KCNC3, KCND3, KCNE1, KCNE2, KCNE3, KCNH2, KCNJ11, KCNJ12, KCNJ18, KCNJ2, KCNJ5, KCNQ1, KCNQ5, KCNS3, KCNT1, KIAA0408, KIAA1217, KIF1A, KIF1B, KIF1C, KIF21A, KIF5A, KLC1, KLHDC3, KLHL30, KLHL31, KLHL33, KLHL34, KLHL38, KLHL40, KLHL41, KLHL9, KLLN, KPNA1, KPNA3, KPNA4, KRTAP19-3, KRTAP5-4, KY, L1CAM, LAMA2, LAMA4, LAMB1, LAMB2, LAMP1, LAMP2, LARGE1, LBX1, LDB3, LDHA, LDHB, LDHD, LEP, LGI4, LGR5, LIFR, LIMCH1, LIMS2, LIN7B, LINGO4, LITAF, LMCD1, LMNA, LMO1, LMOD2, LMOD3, LPIN1, LRIF1, LRRC14B, LRRC2, LRRC20, LRRC30, LRRC37A, LRRC38, LRRC39, LRRC3B, LRSAM1, LRTM1, LSM10, LSMEM1, LSMEM2, LTBP4, MAB21L1, MACROD1, MAFA, MAMSTR, MAP2K6, MAP3K20, MAP3K7CL, MAP4, MAP6D1, MAP7D1, MAPK1, MAPK12, MAPK14, MAPK3, MAPK8, MAPKAPK3, MAPRE3, MAPT, MARCOL, MAST2, MATR3, MB, MBNL1, MBNL2, MBNL3, MDH2, MED25, MEF2C, MEF2D, MEGF10, METTL21C, MFN2, MGME1, MIB2, MICU1, MID1IP1, MINAR2, MIOS, MKNK2, MLF1, MLIP, MMP8, MMP9, MN1, MPZ, MRE11, MRLN, MRPL13, MRPL15, MRPL28, MRPL3, MRPL33, MRPL41, MRPL44, MRPS18A, MRPS24, MSI1, MSS51, MSTN, MSTO1, MT-ATP6, MT-ATP8, MT-CO1, MT-CO2, MT-CO3, MT-CYB, MT-ND1, MT-ND3, MT-ND4L, MT-ND5, MT-ND6, MT1A, MT1X, MTLN, MTM1, MTMR14, MTMR2, MTO1, MTPAP, MUSK, MUSTN1, MYADML2, MYBPC1, MYBPC2, MYBPC3, MYBPH, MYF5, MYF6, MYH1, MYH10, MYH11, MYH13, MYH14, MYH15, MYH2, MYH3, MYH4, MYH6, MYH7, MYH7B, MYH8, MYH9, MYL1, MYL10, MYL11, MYL12A, MYL12B, MYL2, MYL3, MYL4, MYL5, MYL6, MYL6B, MYL7, MYL9, MYLIP, MYLK, MYLK2, MYLK3, MYLK4, MYMK, MYO10, MYO15A, MYO16, MYO18A, MYO18B, MYO19, MYO1A, MYO1C, MYO1E, MYO1F, MYO1G, MYO1H, MYO3A, MYO5A, MYO5B, MYO6, MYO7A, MYO7B, MYO9A, MYO9B, MYOD1, MYOF, MYOG, MYOM1, MYOM2, MYOM3, MYORG, MYOT, MYOZ1, MYOZ2, MYOZ3, MYPN, MYPOP, NAA40, NAA50, NALCN, NANOS1, NATD1, NBR1, NDRG1, NDRG2, NDUFA1, NDUFA12, NDUFA7, NDUFA9, NDUFAB1, NDUFAF1, NDUFAF5, NDUFB1, NDUFB10, NDUFB11, NDUFB3, NDUFB4, NDUFB7, NDUFB9, NDUFC1, NDUFS1, NDUFS2, NDUFS3, NDUFS6, NDUFS7, NDUFS8, NDUFV1, NDUFV3, NEB, NEBL, NECAB3, NEDD4, NEFH, NEFL, NEURL1, NEXN, NFE2L1, NFIC, NFIX, NFKB1, NGF, NIPA1, NIPSNAP2, NIPSNAP3B, NKAIN1, NLRP2B, NMRK2, NNT, NODAL, NOL3, NOP56, NOS1, NOS2, NPHP1, NPLOC4, NPNT, NPPA, NRAP, NRDC, NSD3, NT5C1A, NT5C2, NT5M, NTRK1, NUCLEOLIN, NUP155, NXPE3, OBSCN, OBSL1, OGDH, OGFOD1, OPA1, OPN4, OPTN, OR13C9, OR13J1, OR2K2, OR2S2, OR5H2, OR5K2, OR9Q1, ORAI1, OSBPL11, OSBPL1A, OSBPL6, OTUD1, P2RX5, P2RX6, P2RY2, PABPC4, PABPN1, PACS2, PACSIN3, PADI2, PAIP2B, PALMD, PAM16, PANK4, PARVB, PAX3, PAX7, PCBD2, PCBP4, PCDHB1, PCNT, PDE4D, PDE4DIP, PDE7A, PDGFA, PDHA1, PDHX, PDK2, PDK3, PDK4, PDLIM3, PDLIM5, PDLIM7, PDYN, PEBP4, PERM1, PEX7, PFKFB1, PFKFB3, PFKM, PFN1, PGAM2, PGBD4, PGK1, PGM1, PGP, PGPEP1L, PHKA1, PHKG1, PHOX2A, PHTF2, PHYH, PIEZO1, PIEZO2, PIK3CA, PIN4, PINK1, PIP4K2B, PIP4P1, PIP4P2, PIP5K1C, PITX1, PITX2, PITX3, PKIA, PKM, PKP2, PLA2G4C, PLAAT1, PLCD3, PLCD4, PLEC, PLEKHF1, PLEKHG4, PLEKHG5, PLIN4, PLIN5, PLN, PLP1, PLPP7, PMP22, PNPLA2, PNPLA6, PNPLA8, POGLUT1, POLG, POLG2, POLR2J3, POMGNT1, POMGNT2, POMK, POMT1, POMT2, POPDC1, POPDC3, PPARG, PPARGC1A, PPARGC1B, PPDPFL, PPFIA4, PPIAL4E, PPIAL4G, PPM1J, PPM1N, PPP1R14C, PPP1R1A, PPP1R27, PPP1R3A, PPP1R3C, PPP2R2B, PPP2R3A, PPP2R3B, PPP3CA, PPP3CB, PPTC7, PRADC1, PRAMEF2, PREPL, PRKAA1, PRKAA2, PRKAB2, PRKAG1, PRKAG2, PRKAG3, PRKCG, PRKCQ, PRKN, PROB1, PRPH, PRPS1, PRSS56, PRX, PSEN2, PSMC1, PSMC3, PSMD2, PSME4, PTGES2, PTGES3L, PTP4A1, PTP4A3, PTPN3, PTPN9, PTX3, PUS1, PYGM, PYROXD1, QDPR, RAB12, RAB7A, RABL6, RAD21, RAD23A, RAPGEF1, RAPSN, RASA4, RASA4B, RASGRP3, RASL10B, RBCK1, RBFOX1, RBM20, RBM24, RBM38, RCC1L, RCSD1, REEP1, RETREG1, REX1BD, RGMA, RGS9BP, RHOA, RHOBTB1, RILP, RILPL1, RNF123, RNF157, RNF216, RORC, RPL13A, RPL3L, RPP14, RPP25L, RPS6KB1, RPUSD4, RRAD, RRAGD, RRM2B, RTN2, RTP2, RXRG, RXYLT1, RYR1, RYR2, RYR3, S100A1, SACS, SAMD4A, SARS2, SBDS, SBF1, SBF2, SBK1, SCHIP1, SCN1B, SCN2B, SCN3B, SCN4A, SCN4B, SCN5A, SCX, SDHA, SEC14L5, SELENON, SELENOW, SEMA4D, SEMA6C, SEPTIN9, SETDB1, SETX, SF3A3, SFPQ, SGCA, SGCB, SGCD, SGCE, SGCG, SH2B2, SH3BGR, SH3TC2, SHISA2, SHISA4, SIGMAR1, SIL1, SIM2, SIRT2, SIX1, SIX2, SIX4, SLC12A6, SLC16A10, SLC16A3, SLC19A2, SLC1A3, SLC22A3, SLC22A5, SLC25A11, SLC25A12, SLC25A20, SLC25A30, SLC25A32, SLC25A34, SLC25A4, SLC25A42, SLC25A48, SLC29A2, SLC2A4, SLC33A1, SLC35E4, SLC35G3, SLC36A2, SLC4A1, SLC52A1, SLC52A2, SLC52A3, SLC5A2, SLC5A7, SLC7A10, SLC7A2, SLC7A6, SLC8A3, SLCO5A1, SLN, SMARCD3, SMC1A, SMC3, SMCHD1, SMCO1, SMG9, SMN1, SMPX, SMTNL1, SMTNL2, SMYD1, SNAI3, SNRNP25, SNTA1, SOD1, SOD2, SOX10, SPAG7, SPART, SPAST, SPATA46, SPDYE6, SPEG, SPG11, SPG21, SPG7, SPOCK3, SPP1, SPTAN1, SPTB, SPTBN2, SPTBN4, SPTBN5, SPTLC1, SPTLC2, SQSTM1, SRF, SRL, SRPK3, SSH2, ST3GAL3, STAC3, STBD1, STH, STIM1, STIM2, STIMATE, STK25, STRIP2, STRIT1, SUCLA2, SURF1, SUV39H1, SUZ12, SVIL, SYNC, SYNE1, SYNE2, SYNE3, SYNM, SYNPO, SYNPO2, SYNPO2L, SYPL2, SYT2, TACC2, TAF15, TAL2, TANGO2, TARDBP, TBC1D17, TBC1D3K, TBC1D8, TBCE, TBP, TBPL2, TBX1, TBX15, TCAP, TCEA3, TCF15, TDP1, TEAD4, TECPR2, TFG, TGFB1, TGFB3, TGM6, THBS4, TIA1, TIAL1, TK2, TM6SF1, TMEM108, TMEM126B, TMEM143, TMEM182, TMEM201, TMEM233, TMEM38A, TMEM38B, TMEM43, TMEM52, TMEM70, TMOD1, TMOD3, TMOD4, TMPO, TMPRSS5, TNF, TNFAIP6, TNFRSF13B, TNNC1, TNNC2, TNNI1, TNNI2, TNNI3, TNNT1, TNNT2, TNNT3, TNPO3, TNXB, TOM1, TOMM7, TOPAZ1, TOR1A, TOR1AIP1, TP53INP2, TP63, TPI1, TPM1, TPM2, TPM3, TPP1, TRAK1, TRAPPC1, TRAPPC11, TRDN, TRIM2, TRIM32, TRIM43, TRIM54, TRIM55, TRIM63, TRIM7, TRIM72, TRIP10, TRIP4, TRO, TRPV3, TRPV4, TSFM, TTBK2, TTN, TTPA, TTR, TUBA4A, TUBA8, TUBB3, TWF2, TWNK, TXLNB, UACA, UBA1, UBAC1, UBE2B, UBE2D1, UBE2D4, UBE2G1, UBE2QL1, UBQLN2, UBR3, UCN, UCP3, UNC45B, UPK3A, UQCC1, UQCC6, UQCR10, UQCR11, UQCRB, UQCRC1, UQCRFS1, UQCRHL, UQCRQ, USO1, USP13, USP2, USP24, USP28, USP38, USP6, UTP11, UTRN, VAPB, VCL, VCP, VDAC1, VDAC3, VGLL2, VHLL, VMA21, VRK1, WASHC5, WBP1L, WBP4, WDR62, WNK1, WNK2, XIRP1, XIRP2, XPO4, YARS2, YBX1, YBX3, YIPF7, YWHAG, YY1, ZBTB18, ZBTB47, ZBTB8B, ZFAND5, ZFYVE26, ZFYVE27, ZNF106, ZNF593, ZNF703, ZNF750, ZNF784, ZNF853, ZNF865, ZYG11B

Column: 41419_2025_8358_MOESM6_ESM.xlsx-Gene_ID-UP-Ensembl
Genes (181): ABCA5, ABCC8, ACSL6, ADGRD1, AGO2, ANKRD23, APBA1, ARFGAP1, ARGLU1, ARHGAP32, ARRDC3, ATAD3B, BTAF1, CARD10, CARNS1, CCDC12, CCDC57, CCNL2, CHST15, CHTF18, CIDEA, CIRBP, CLASRP, CLCN6, COL27A1, COL28A1, COL5A3, CPT1B, CREBZF, CROCC, CSAD, CTTN, CYP4X1, DDX17, DDX39B, DDX5, DGKD, DIP2A, DMTF1, DNAH3, DOK7, DRC4, DRC8, EIF3CL, ENOSF1, FAAH, FABP5, FCSK, FLCN, FMNL3, FNIP2, FOXRED1, FUBP1, GAK, GASK1A, GIGYF1, GNLY, GOLGA8H, GOLGA8M, GOLGA8O, GOLGA8R, HLA-DRB5, HMGB1, HMGN2, HNRNPA1, HNRNPA3, HNRNPM, HOGA1, HTT, IP6K2, ITPR3, KCNQ5, KHDC4, KLHL40, LAS1L, LIMCH1, LONRF3, LRRC61, LUC7L3, MAP3K14, MAU2, MIDEAS, MIEF2, MLPH, MRNIP, MYO19, MYO9B, MYOD1, MYSM1, NAA40, NADK, NBEAL2, NBPF10, NBPF11, NBPF12, NBPF15, NKTR, NOXA1, NR2C1, NR4A1, NR4A3, NRF1, ODAD4, OGDHL, OGT, PABPC1L, PABPN1, PASK, PCSK7, PDE7A, PDK4, PDRG1, PHLDB1, PIDD1, PKDCC, PLIN1, PNISR, POLE, POLR2J3, POMT1, POTEE, PPARGC1A, PPM1J, PPP1R12C, PRDM15, PSMC1, PXN, RASA4, RASGRP2, RBFOX2, RBM25, RBM39, RGPD5, RIC1, RIMS4, RNPC3, RPL21, RPL39, RPL7, RPS3A, RRP12, SACK1B, SCARF1, SCART1, SETD6, SGK1, SIPA1L3, SLC22A3, SLC26A6, SLF1, SMC5, SMG1, SNTG2, SPCS2, SPINK5, SRSF5, SYNJ2, TAF1, TCERG1, TDRD6, TFAP4, THOC3, TPCN2, TRIM63, TRIM7, TRMU, TXLNA, UBE2V1, UNC13B, UPF3A, UPK3A, USP36, VGLL2, WDR81, ZBTB16, ZCCHC9, ZDHHC19, ZNF366, ZNG1A, ZNG1C, ZNG1E

Column: 41419_2025_8358_MOESM6_ESM.xlsx-Gene_ID-UP-Gene_ID
Genes (182): ABCA5, ABCC8, ACSL6, ADGRD1, AGO2, ANKRD23, APBA1, ARFGAP1, ARGLU1, ARHGAP32, ARRDC3, ATAD3B, BTAF1, CARD10, CARNS1, CCDC12, CCDC57, CCNL2, CHST15, CHTF18, CIDEA, CIRBP, CLASRP, CLCN6, COL27A1, COL28A1, COL5A3, CPT1B, CREBZF, CROCC, CSAD, CTTN, CYP4X1, DDX17, DDX39B, DDX5, DGKD, DIP2A, DMTF1, DNAH3, DOK7, DRC4, DRC8, EIF3CL, ENOSF1, FAAH, FABP5, FCSK, FLCN, FMNL3, FNIP2, FOXRED1, FUBP1, GAK, GASK1A, GIGYF1, GNLY, GOLGA8H, GOLGA8M, GOLGA8O, GOLGA8R, HLA-DRB5, HMGB1, HMGN2, HNRNPA1, HNRNPA3, HNRNPM, HOGA1, HTT, IP6K2, ITPR3, KCNQ5, KHDC4, KLHL40, LAS1L, LIMCH1, LONRF3, LRRC61, LUC7L3, MAP3K14, MAU2, MIDEAS, MIEF2, MLPH, MRNIP, MYO19, MYO9B, MYOD1, MYSM1, NAA40, NADK, NBEAL2, NBPF10, NBPF11, NBPF12, NBPF15, NKTR, NOX5, NOXA1, NR2C1, NR4A1, NR4A3, NRF1, ODAD4, OGDHL, OGT, PABPC1L, PABPN1, PASK, PCSK7, PDE7A, PDK4, PDRG1, PHLDB1, PIDD1, PKDCC, PLIN1, PNISR, POLE, POLR2J3, POMT1, POTEE, PPARGC1A, PPM1J, PPP1R12C, PRDM15, PSMC1, PXN, RASA4, RASGRP2, RBFOX2, RBM25, RBM39, RGPD5, RIC1, RIMS4, RNPC3, RPL21, RPL39, RPL7, RPS3A, RRP12, SACK1B, SCARF1, SCART1, SETD6, SGK1, SIPA1L3, SLC22A3, SLC26A6, SLF1, SMC5, SMG1, SNTG2, SPCS2, SPINK5, SRSF5, SYNJ2, TAF1, TCERG1, TDRD6, TFAP4, THOC3, TPCN2, TRIM63, TRIM7, TRMU, TXLNA, UBE2V1, UNC13B, UPF3A, UPK3A, USP36, VGLL2, WDR81, ZBTB16, ZCCHC9, ZDHHC19, ZNF366, ZNG1A, ZNG1C, ZNG1E

Column: 41419_2025_8358_MOESM6_ESM.xlsx-Gene_ID-Down-Ensembl
Genes (79): ABCB6, ALDOA, ALOX5AP, ARG2, ARMCX2, ATP5F1E, ATP5ME, ATP5MG, ATP5MJ, ATP5MK, ATP5PO, BCKDHA, BGN, BHMT2, BLOC1S1, CBR1, CCDC90B, CIBAR1, COX6C, COX7B, DMAC1, EGR1, EGR2, EGR3, EPHX1, FBXL4, FOS, FOSB, GATM, GNAI1, GNG10, HINT2, HPD, ID1, ID2, JUNB, KERA, LDHB, LYRM4, ME2, MRPL12, MRPL13, MRPL30, MRPL33, MRPL36, MRPS24, MRPS6, MTHFS, NDUFA1, NDUFA11, NDUFA13, NDUFAB1, NDUFAF1, NDUFB1, NDUFB3, NDUFV2, NLN, NME2, NQO1, PDP1, PET100, PSMA1, PSMA6, PSMB10, PTGDS, PXMP2, RBP1, RPL26, RPS10, RPS29, SPIRE1, STMP1, TIMM9, TMEM242, TOMM5, TOMM7, TRIAP1, UQCR11, UQCRHL

Column: 41419_2025_8358_MOESM6_ESM.xlsx-Gene_ID-Down-Gene_ID
Genes (80): ABCB6, ALDOA, ALOX5AP, ARG2, ARMCX2, ATP5F1E, ATP5ME, ATP5MG, ATP5MJ, ATP5MK, ATP5PO, BCKDHA, BGN, BHMT2, BLOC1S1, CBR1, CCDC90B, CIBAR1, COX6C, COX7B, DMAC1, EGR1, EGR2, EGR3, EPHX1, FBXL4, FOS, FOSB, GATM, GNAI1, GNG10, HINT2, HPD, ID1, ID2, JUNB, KERA, LDHB, LYRM4, ME2, MRPL12, MRPL13, MRPL30, MRPL33, MRPL36, MRPS24, MRPS6, MT-ND3, MTHFS, NDUFA1, NDUFA11, NDUFA13, NDUFAB1, NDUFAF1, NDUFB1, NDUFB3, NDUFV2, NLN, NME2, NQO1, PDP1, PET100, PSMA1, PSMA6, PSMB10, PTGDS, PXMP2, RBP1, RPL26, RPS10, RPS29, SPIRE1, STMP1, TIMM9, TMEM242, TOMM5, TOMM7, TRIAP1, UQCR11, UQCRHL

Column: 41419_2025_8358_MOESM8_ESM.xlsx-Sheet1-Unnamed_2
Genes (12): DDX17, DDX5, HNRNPA1, MYOD1, PAX7, RB1, RBFOX2, RBM25, RBM39, RPLP0, SFSWAP, SRSF5
